Gene lists read by software from the paper's tables and supplementary files (Rummagene). Names were converted to human gene symbols, whatever the organism studied; row order is not kept.

Genes (7): ACTB, GAPDH, HPRT1, RPL32, SDHA, TUBA4A, UBC
Column: 1756-0500-2-246.nxml--Gene
Caption: and 100% and linear correlation coefficients that varied from 0.973 to 1.000. In table **2**  PCR efficiency and the respectively standard errorACTBGAPDHH2A/IHPRT1RPL32SDHATUBA4AUBC

Paper: PMC2797813
